Source: Rummagene, which extracts columns of genes from supplementary tables. Genes are given as human symbols even where the study used another organism, and not in the table's order.

Genes (20): ALKBH5 FTO HNRNPA2B1 HNRNPC IGF2BP1 IGF2BP2 IGF2BP3 METTL14 METTL3 RBM15 RBM15B RBMX VIRMA WTAP YTHDC1 YTHDC2 YTHDF1 YTHDF2 YTHDF3 ZC3H13
Column: 12943_2021_1324_MOESM4_ESM.xlsx-Sheet1-m6A_regulators_ID; 12943_2021_1324_MOESM4_ESM.xlsx-Sheet1-m6A_regulators_symbol
Caption: correlation between the expressions of m6A-modified TE lncRNAs and regulators. In total, we identified **4**  Additional file 4: Table S3. Expression correlation between m6A regulators and lncRNAs

Paper: PMC7869475
